Source: Rummagene, which extracts columns of genes from supplementary tables. Genes are given as human symbols even where the study used another organism, and not in the table's order.

Genes (970): OSER1, TMEM71, SSR4, IL16, RANBP1, COPS8, MAF, TOB1, SF3B6, STK17A, ZC3H12A, RNPS1, P2RY8, PITHD1, SRRM1, ICAM1, CARNMT1, RPL35, CD8A, RASSF1, LCP1, IL18RAP, AKAP17A, PTP4A2, CA2, PDLIM2, PPP2CA, TUBB2A, PIM3, PIK3AP1, CYRIB, VAMP2, NDUFB7, UBE2A, MYBL1, PTGDR, EMB, DDX24, MAGOH, SH2D1A, EIF5AL1, TPM3, USP36, ABHD13, RPL8, SET, RPSA, PMAIP1, SIVA1, IL23A, C9orf78, SPSB3, AKNA, ZC3H15, SYNCRIP, MED26, SRRM2, EIF5A, MED10, KRR1, SATB1, EEF2, YWHAZ, STOM, CD6, RBM18, AZIN1, GCH1, NEK7, RNF7, TIMM23, MLLT6, ZNF207, CHMP4B, SF3B5, GADD45A, MT1X, SRGN, ARIH2, NUS1, RBBP6, MED30, TAF11, ACTB, RIPK2, ISCA1, STARD7, IMP3, PRKRA, TBPL1, COMMD5, SNRK, SNRPD1, IDS, HSPA5, GALC, JOSD1, PHAX, NCBP2AS2, AQP3, PER1, CXCR6, CPNE7, RPL13, RELB, OAT, PHF1, KMT2E, YES1, NFKB2, SLC20A1, SERBP1, RAB22A, PDZD8, MVD, P2RX5, MT-CO2, CMTM6, HOPX, AKAP8, ME1, HES4, IQGAP1, UBE2J1, PITPNC1, FUS, GZMA, CCT4, PHACTR2, TMEM9B, SLC7A5, MT-ND2, IER2, HLA-C, HNRNPD, NFKB1, TRAM1, TOMM5, GLS, CLPP, CYBA, MKNK1, ZNF791, TERF2IP, SLC25A3, KLRC1, RORC, HNRNPL, COG3, ANTKMT, RPL17, CCDC107, CDKN1A, RHEB, WHAMM, PLEKHB2, ATF3, NFKBIA, GPBP1, ABI1, SLC10A3, METRNL, HNRNPA0, JUND, BUD23, RIT1, TBC1D23, HLA-A, S1PR5, EIF4G2, RPL36AL, SOCS2, MT-CO3, ZNF331, RPS7, CSNK1D, GABARAPL1, SRSF2, NR1D1, S100B, LAPTM4A, PRELID3B, EHD1, STX3, UPP1, SPTY2D1, BLK, MAP2K3, SLC3A2, GNAS, CCL5, GFPT1, TIPARP, POLR1F, FBL, MAFF, NGDN, ADAM8, RNF166, ABCG1, SLC25A4, RPL15, MRPL55, TIMM17A, HCST, CCDC85B, NMT2, DDX3X, BRIX1, MANF, SKP1, TENT2, RABGGTB, TNFAIP3, SELENOS, EFHD2, TSPAN15, C1orf35, TNIP1, TMIGD2, IFITM1, PUF60, GTF3A, LAMP1, TMEM205, PBXIP1, NINJ1, SUB1, HMGN3, TSPYL2, DPP4, CD63, MSL2, NDUFA5, KLRG1, NDUFC2, EIF4A3, FAM32A, PSMD7, ARL4A, DUSP1, CNN2, IRF2BP2, ZFAND2A, CD44, KIAA1143, STRAP, YTHDF2, AP3S1, SF1, PTMA, SOD2, EXOSC6, CYB5A, CD83, MAP1LC3B2, PGAM1, GSE1, RANBP2, CCNG2, EPC1, HEXIM1, DDX5, FABP5, TMEM147, EIF4H, CHKA, PTPRE, YRDC, PSPC1, CMTM3, OSTF1, SEC61G, POLR2C, ZFP36, MT-CYB, BTG3, RSL24D1, BLTP3B, ERN1, IL18R1, RPL22L1, WDR74, RPL18A, ZDHHC6, RPS4X, YWHAH, UBQLN1, IVNS1ABP, CNOT1, HSP90AA1, SAR1A, LAG3, ZNRD2, CERK, ARID4B, TENT5A, HNRNPU, TCF25, PTP4A1, LATS1, CIB1, RWDD1, MAP3K8, HSPA6, DBF4, CHCHD2, PIK3R1, BCL9L, DIPK2A, POLE3, RBM3, COX7B, DCP1A, ARF6, HSH2D, RASSF5, RAC1, RPS19, ICAM3, ZBTB16, AAK1, CD247, CREM, USP38, NSG1, NAA30, NCR3, SDF2L1, SRSF7, RARA, CDV3, RAB5C, SLC25A5, IL4I1, HNRNPM, RPL36A, FURIN, CKLF, SYNE2, CFAP410, RPF1, RSL1D1, KPNA2, RAB5A, BRMS1L, H1-10, SIPA1, CCT2, ERGIC1, CSNK1E, FLNA, BCAS2, H3C1, JTB, SERP1, PPP2R5A, MAPRE1, RCN2, EIF6, DNTTIP2, TUBA4A, CIRBP, HNRNPUL1, TOMM20, XBP1, UQCC4, YME1L1, NBEAL1, ETF1, ZNF800, PI4K2A, MKRN1, RPL14, LRRC8A, TRIAP1, DNAJB9, MT-ND1, SIAH2, RUNX3, CDC42, TTC39C, SKIL, S100A6, UTP11, HELZ, CSNK1A1, CTDP1, TOB2, CHD1, CDKN2AIP, TSEN54, REL, RAE1, CPNE2, GCHFR, SIRT2, CEBPD, CAMLG, ELK3, ATG2A, H3-3B, CEBPG, BLOC1S4, DNAJB1, CHMP4A, CCNL1, ODF2L, LYSMD2, FTL, KLRB1, HLA-E, KLF11, FAM133B, MPZL3, MAPKAPK2, PTMS, WIPF1, TMEM109, SRP72, MT2A, SNAPC2, OTULIN, PRR5, C12orf75, UAP1, CLIC1, PGRMC2, RPSA2, P2RY14, CCL20, BRWD1, PERP, DDIT4, PSMD9, IL12RB1, USP12, MT-ND4, ALOX5AP, TXNDC11, DENR, GMCL1, TIGAR, MYL11, LUZP1, NR4A3, RNF114, RPL7, MTFP1, CST7, SNRNP27, SS18L2, GBP5, LTA, SELENOK, ENY2, ARHGDIA, COPS2, RPL5, CUTA, PCNP, JUN, DGCR6, CDK11A, LTB, ATF7IP2, THUMPD1, ZDHHC7, PCGF5, GSPT1, SEC61B, ZBTB1, SAT1, MT-ND5, IFRD1, ELOA, GZMM, DDX21, SELENOT, SNRPB2, SLC25A36, ARPC5L, CD96, DNAJB6, TNPO1, CDK17, BORCS5, RPS6KA3, BUD31, BCL7C, GAPDH, APH1A, SBDS, FAM177A1, ZNF394, SLC4A10, PAPOLA, SAP30BP, PRPF40A, ATF4, SQSTM1, RCE1, RABAC1, RBM17, CTSH, MOB4, KLF3, HNRNPC, SRSF5, SUMO1, STAT4, EML4, SSR3, PABPC1, RNF6, SLTM, POMC, STK17B, TXN, RGS2, JAK1, TBC1D10A, H3-3A, ABCB1, KLF10, PHF5A, RUNX1, OSM, GZMK, ETV3, TPD52, RNF145, MYDGF, SSNA1, CCNI, TMC6, RPL28, COX5B, ING2, TGFB1, FSD1, HNRNPA1, PSMA7, MTDH, MAEA, TNFRSF25, KDM6B, PLEKHF1, IFNGR1, BCL7B, GGNBP2, ELL, SHFL, TLE1, DYNLT3, TENT5C, BIK, H2AZ2, SEC63, SLC30A1, TMEM170A, PRNP, PILRB, SON, SURF4, HLA-B, HSP90AB1, PTPN7, YBX1, NAMPT, ANKRD11, PARP8, RNF11, GPR65, DDA1, SMIM13, EMC7, NCF1, RAB1A, RPL34, JAML, KRTCAP2, TGFBR3, RBM8A, DDIT3, UTP4, GYG1, TMC8, KANSL2, SLC2A3, LDHA, DEGS1, PRF1, CCR6, SIKE1, EMP3, DNAJC3, MYC, MGAT4A, WDR45B, EIF4A1, DNAJA1, RPL41, ABHD15, F8A1, B3GNT2, ZFP36L2, CSRNP1, FTH1, NR1D2, RNF126, MAZ, RPL10A, LRRC59, RARG, PEX39, NXT1, KDM4C, MCL1, MEF2D, CASP4, FAM43A, SNRPA1, EIF1AX, CDC42SE2, BTG1, MATK, SIK1, DNAJC1, GYPC, IDI1, PTPN22, GNAI3, FOSL2, SMAD7, CHD9, ILF2, ITGAE, CD99, COL6A2, UBE2D3, GRPEL1, PDE4D, UBE2S, SNRPB, RPS2, TOPORS, VAPA, STX11, SLC25A38, TIMCC, BRD1, PRDM1, CFH, CD3E, CD69, DERL1, WTAP, ASMTL, ARL4C, PTGES3, EIF4A2, TYROBP, RAB8A, SASH3, GINM1, ELOF1, BTG2, MPC2, ITPRIP, ABT1, MAP3K11, SLC25A6, DBN1, ST3GAL5, APOL3, BHLHE40, PNO1, RSRC2, RELL1, PAXX, KRT10, HERPUD1, ZBTB43, IRS2, U2AF1, UBE2Q2, SRRT, PRXL2C, RHOF, CTR9, ALKBH5, HERPUD2, CENPV, CXCR4, CLEC2B, TOR1AIP1, RLF, DHRS7, NUDT16L1, RPL6, CRY1, PTPRCAP, SSR2, CMC1, SFPQ, PPIB, TMED5, MYLIP, MYO1F, GTF3C1, SERTAD1, BLOC1S2, PNPLA8, ARAP2, GPR171, RHOC, MORF4L1, SNU13, CTSA, TMX4, STN1, TRMT112, METTL9, PDE4B, FEZ1, C19orf53, TACC1, KLF2, MAP1LC3B, INTS6, CDC5L, SAP18, HNRNPAB, NPM1, UNC119, VPS37B, DNAJC2, CTSW, TMED2, PSMG3, CYCS, MT1E, LITAF, ZFAND5, MRPS30, PLIN2, NR1H2, ATP5ME, EIF4E, ZNF622, MGAT1, UBB, RBM39, BZW1, HNRNPH3, UBN1, SPRY1, TP53I13, OFD1, UNC13D, RAB14, DYNLL2, YWHAQ, MIF, ADIPOR1, CHRAC1, FMNL1, NDUFV1, MIB2, RPL21, TRA2B, WBP11, RNF125, TRMT10C, FNBP1, NFKBIB, AXIN1, SESN1, LAMTOR5, EOMES, RBM38, DHCR7, HPGD, RPL12, RRAS2, HSP90B1, NFKBIE, TRAF4, TNF, HNRNPDL, CALM1, SYTL3, RNF168, WHRN, NRIP1, CXXC5, BIN2, H2AJ, NKG7, RPL3, PNRC1, EIF1, SLC38A1, FKBP11, H2AZ1, CCDC12, PDIA3, YPEL5, FDX1, SEC11C, SCAND1, TPI1, TIMM22, EEF1D, DDOST, DNAAF2, RPL10, IRF1, EZR, RNF115, TOMM40, ATP6V0B, ARF1, FYN, P4HB, TRA2A, SLC35E1, RORA, SRSF9, SEC14L1, JMJD6, CITED2, G3BP2, ATP5F1B, HSPA9, B4GALT1, CDC42EP3, RAB5IF, ATG4D, S100A4, ADRB2, VDAC2, EMC3, NFAT5, RPL29, CLINT1, SPCS3, DNAJB11, GATAD2A, SKAP2, TPT1, DUSP12, COPS4, MED28, DERL2, CDK5RAP1, JUNB, TNFSF14, RAB18, RUNX2, COX19, DPM1, GLRX, ID2, LST1, GUK1, TLE4, CD164, IER5, PPP1R14B, MPC1, ARF5, IL23R, HMGB1, DUSP2, PFDN2, ARF4, PIP4K2A, RAB8B, AKIRIN1, PDCD4, UBE2L3, CEBPZ, RTF1, PTS, SYTL2, RBM22, TC2N, UBC, TXLNG, EMC10, IL2RB, PLEK, MIDN, CAMK2D, CD7, DUSP5, MAX, FBXO7, TOMM22, EIF5, DEDD2, CCNH, LTK, CDKN2D, FOS, TPM4, SLC25A33, NAP1L5, NR4A2, SLC71A1, PCBP2, C1orf52, CCDC59, SRSF3, RPS24, SERTAD3, PPP2R5C, GORASP2, RNF139, LGALS3, SPOCK2, SUCO, UBE2G2, AMD1, PTTG1IP, SH3BGRL3, GADD45B, KLF13, RNF138, RABGEF1, RPS16, CAPN2, RPS9, ALDOA, ZFP36L1, SYAP1, SAT2, GAK, SLC38A2, IER3, CRELD2, EEF1A1, H1-2, CANX, ADRM1, MAP2K1, LYAR, BRD2, RPLP0, RPLP1, ELOVL4, CORO7, DNAJC9, PRR7, SH3GLB1, LAPTM5, PPP4R3A, CD160, UBE2G1, CACUL1, ELP5, VSIR, DOK2, CHST11, N4BP3, UBE2D1, APMAP, IL7R
Column: jciinsight-10-177373-s096.xlsx-bladder_total_TcellOnly_cell_ca-MAIT_names

Genes (976): SOD2, GTF2B, SLC25A3, PDCL3, RNF213, H2AZ2, PSMC5, LUZP1, UFD1, GTF3C6, RNF7, SNX3, ACTG1, SUMO3, NACA, NFKBIZ, RNASET2, VCP, ODF2L, ICAM3, PPIB, COX14, VDAC3, SIAH2, NICOL1, HSPA9, SH2D2A, RPS21, TRAT1, RPS5, RPLP1, SRGN, RPS19BP1, MSN, ZFAND5, MMADHC, RPL39, KHDRBS1, DNAJB9, GSTO1, SSR2, RPS2, TUBA1A, PDCD4, ARLN, ISCU, LRPAP1, PAPOLA, CITED2, RAN, POLR2G, NAA50, TMEM14B, TANK, SH3BGRL3, HINT1, LAPTM4A, POLR1D, SNRPE, UBE2L6, LAMTOR5, RBM3, RGS1, FXR1, STAT3, COX5A, CORO1B, PIM3, STUB1, RPS11, PSMA7, COTL1, CCNH, AMD1, SF3B2, HMGB2, RBX1, GOLGA4, GTF2A2, EMD, REX1BD, CUTA, NSA2, ROCK1, BAZ1A, ZNHIT1, SELENOW, ADRM1, RPS12, ETF1, PSMD9, PRPF38B, ST13, NDUFS6, MT2A, RHOH, RWDD1, GABARAPL2, RPL12, ATP5MF, NENF, GRPEL1, BUD23, RPS27L, NDUFAF3, PSMA1, CHMP4B, IQGAP2, RAP1B, SRP19, VDAC2, PRKAR1A, PNRC1, NUCKS1, GNG5, SELENOT, EEF1A1, CCDC88C, OSTC, VSIR, SAP18, EIF3G, TIMM13, MAP1LC3B, SERPINB1, GIMAP5, POLR2J, BRK1, ERP44, RAC2, ATP6AP2, OXA1L, LEPROTL1, MDH2, PCBP1, RSL1D1, NFE2L2, NR1H2, MRPL23, SNX9, CHD1, MED4, CLNS1A, DNAJA1, LAMTOR4, EIF4G2, RCAN3, SLC2A3, NSMCE3, NDUFB11, PDE3B, FBL, U2AF1, C12orf57, FUS, TGIF1, RBM17, GPX1, GLIPR1, CCR6, YWHAB, FLNA, FYN, TPI1, EIF5A, EIF3A, PARK7, ACTR2, CEBPB, ARPC4, NSD3, CAP1, CNOT6L, TMCO1, EIF3J, PTGER4, TMED2, RNF125, NDFIP1, FTH1, RPA3, TXN, SNRPD3, PRDX1, UBA52, KIAA0319L, SUB1, MTDH, RBMS1, STAT4, ABHD14B, BSG, TAP1, SSB, ATOX1, TAGLN2, ICOS, CTSC, ITK, ILF2, CLIC1, BUB3, EMC7, RACK1, GSPT1, UBE2L3, PPIG, PIM2, GSDMD, TOMM7, ZNF331, SF3B6, WDR83OS, DUSP4, CAST, ATP6V0B, SDCBP, FYB1, MYH9, CSTB, CCT4, MRPL54, YWHAE, LSP1, GTF3A, MRPL34, LSM3, SNRPB2, ITM2A, FURIN, JUND, MRPS21, CCR7, ANXA7, RBMX, BIRC3, RPS16, ZFP36, ANKRD12, PSMD6, CFLAR, RPL8, SPOCK2, EIF4A1, SEC61B, MT1X, SNRPD1, GSTP1, ACP1, RPSA, RER1, GADD45GIP1, EIF4H, CLK1, CACYBP, COMMD3, TRMT112, RAD23A, LAMTOR2, DAD1, RSRC2, EMB, RAB5IF, POLD4, G3BP2, RPL18, RPLP0, JMJD1C, ATP5PO, NDUFB7, NAMPT, SLC25A5, GPR183, PSME2, SMC3, PPP1CA, DYNLRB1, TMEM59, PGK1, NDUFB1, ERGIC3, ATP5F1A, NDUFS7, STK17B, CD28, SPCS3, PSMD13, TPR, PHLDA1, ATP5MK, NINJ1, EZR, CAPZA2, BUD31, SUPT4H1, SSR1, SERBP1, CDC37, DDIT4, COX5B, FAM174C, TERF2IP, COX8A, FKBP1A, SLC25A6, UXT, NFKBIA, CD44, ATP5F1D, GABARAP, PEBP1, COX20, OSTF1, ZMAT2, C19orf53, NDUFC2, ARL4C, PPM1G, ZNF706, VAMP8, SNX6, EIF2A, EIF3D, CD96, LAMTOR1, RHBDD2, DUSP2, SDHC, RPL19, TXNL1, NR3C1, POLR3GL, RNPS1, NDUFB2, EIF3L, AP2M1, CD53, COX7B, CD47, CMTM7, ISG20, OCIAD2, HADHA, BCAS2, AURKAIP1, TOMM22, NDUFA11, TBCA, UBE2B, PPHLN1, RNF139, RPL5, ARL6IP4, AP2S1, CTLA4, IFITM2, RPL10A, ETFB, IQGAP1, HNRNPF, IL2RG, FKBP11, MAF, HLA-F, RAB5C, PDCD6, SERTAD1, SRSF11, EIF3F, TPM4, MTHFD2, PAK2, TMEM258, HSPA8, METAP2, TMED10, MED28, TECR, CALM3, HNRNPR, TMBIM6, EEF1G, RTRAF, ATP5PD, PCBP2, MAGOH, COX6B1, COX6A1, MDH1, SET, CREM, SLA, TMEM50A, MRPL41, CELF2, NOP10, PSMB6, LDHA, EIF3I, CLTB, ADSS2, PELI1, NBEAL1, PSMB2, SNW1, CD2, PPP1CC, DDOST, MGAT4A, YTHDF2, CCT8, GHITM, SOCS1, CASP4, USP16, CD74, PA2G4, GIMAP7, HBP1, ANXA5, GPR65, TMEM243, COX7A2L, HSP90AA1, ARF4, BLOC1S1, MALT1, OSBPL8, COPE, WTAP, NAP1L4, SQSTM1, TMEM256, SS18L2, TBCB, PSME1, UBL5, DPP7, CTSB, UCP2, TAPBP, TMEM160, MRPS6, SF1, REL, TCP1, BATF, CYTIP, RANBP1, DUSP5, GRB2, GPX4, RNH1, BTG1, PAIP2, RGS2, NDUFB10, CCNI, PLAAT4, NECAP2, RILPL2, RPL4, SNRPA1, TPT1, CD37, BBLN, SYAP1, PNPLA8, METTL9, SQOR, EEF1B2, FAS, TNIP1, MZT2A, HSPD1, GPRIN3, FAM177A1, ISCA1, DYNLL1, UBE2D2, DNPH1, CHCHD2, FKBP5, ERH, ARID4B, GNA15, HSP90B1, CDC42, MT-ND3, RPL7A, ATF4, RPSA2, RBM8A, FIS1, TUFM, ENY2, COPS9, CALR, CAMLG, CLTA, TCF25, NOL7, SLBP, NDUFV2, WASF2, HERPUD1, SLC71A1, GBP2, GAPDH, SCP2, ARF1, PSMC4, PRDX6, PSMD11, SEC11C, MPC2, HSD17B10, PET100, PDE4B, ATP2B1, TUBB4B, ELF1, TYMP, BZW1, MYDGF, DHX36, EIF3H, PSMB8, H1-10, SMARCA5, CD247, KIF5B, PABPC1, ERP29, SNRPF, PSMB3, DRAP1, ITGAE, COPS6, CHMP2A, PSAP, RPL9, JTB, PHPT1, RAD21, PTP4A2, RNASEH2C, PLP2, ENO1, STING1, APRT, ATP5MC1, ATP1A1, RGCC, NDUFA2, YWHAQ, ANAPC16, RPL22L1, BHLHE40, TAF9, PRMT2, TCEA1, TNFRSF14, ZNF267, TMEM230, LGALS3, RSF1, NDUFA6, TIMP1, EID1, CANX, DBI, YWHAZ, DNAJB6, CCT7, FXYD5, MRPL52, MIF, STRAP, SOD1, RAC1, SEC61G, LSM7, KTN1, PTPN1, HSPE1, MRPL51, POMP, PTPN2, APEX1, CIAO2B, POLR2L, TENT5C, UQCR10, ANAPC11, SELENOK, RPL24, SRSF2, NOP58, ATP5ME, CSNK1A1, FRMD4B, PPA1, CD164, PPP4C, RNF145, CIB1, PSMD8, RALA, PSMC3, DDX21, CSDE1, ATP6V0E1, SRP9, ATP1B3, ARID5B, DDX3X, SRSF9, NDUFAB1, SARAF, RBPJ, PGLS, FNBP1, HNRNPUL1, AKIRIN1, DPP4, HMGN1, BCL7B, RHEB, RPL23, RPL29, PSMB4, RPS29, RNF149, SSBP1, PPP1CB, IRF1, UGP2, COX7A2, UBE2N, MICOS13, SATB1, PSMD14, MICOS10, ROMO1, NHP2, NUTF2, SLIRP, SRI, GNAS, FKBP8, MRPL33, EIF2S2, CBX3, ARF6, IDI1, ANP32B, TMEM123, LMAN2, ANXA11, SURF4, SFPQ, RELB, ZC3HAV1, SSR4, HSPA5, MRPL20, PPIA, NANS, POLE4, PDE4D, RPL28, ATP5MC3, ALKBH7, EIF4B, UQCRFS1, EIF3M, PTRHD1, NDUFS5, DDX24, PRDX2, COX6C, EIF3E, H4C3, NDUFB4, TKT, RPL17, REEP5, PPP2CA, MACROH2A1, ATP6V1F, SAT1, TNFRSF4, CD55, PLIN2, GUK1, SERP1, YY1, EMC4, EML4, CCT3, EIF6, JPT1, ARPC5, PSMB1, MYL6, RPL37, GNG2, PRPF40A, CCDC85B, CXCR6, CMTM6, IKZF1, BRD2, EVI2B, SELENOS, NAP1L1, ATP5F1B, PRELID1, MOB1A, PBXIP1, IGBP1, LAPTM5, NDUFA13, PDAP1, GPR171, KRAS, POLR2E, UBE2K, ATP5MJ, UQCRH, KPNA2, FAM107B, PRDX5, SLC7A5, TAX1BP1, AKAP13, RHOA, IL2RA, COX7C, RAP1A, ELOVL5, TIMM10, UBXN1, ARHGDIA, RUNX3, SNU13, CAPZB, SF3B5, MECP2, TOB1, NDUFS8, GALM, ELOC, TSTD1, TALDO1, CNPY2, FOXP1, PABPC4, MAPK1IP1L, EIF1AX, PTPN7, CXCR4, KLRB1, NDUFA1, ARPP19, YPEL5, SNRPB, RSRP1, SSR3, RAB1A, ARID5A, ARPC3, MAPRE1, LTB, ATP5PF, UQCRC2, ELOB, ENSA, PMF1, STK4, EIF1B, GNAI2, PMPCB, LRRFIP1, SNF8, SUMO2, ATP5PB, TRIR, BLOC1S2, WDR1, ECH1, HNRNPA3, KRTCAP2, GDI2, LSM1, MZT2B, ALOX5AP, TGFB1, SCAF11, S100A11, TMEM219, NDUFB3, HAX1, SIVA1, SEC62, IL7R, HIGD2A, ZC3H15, DCTN6, GK, ARF5, ISG15, TNFAIP3, MRPL47, P4HB, CYLD, ACTR3, UFC1, MRFAP1, CD7, IFI16, SLC3A2, JMY, ABRACL, CD6, UQCRB, CTSH, TRAPPC2L, UBALD2, ISOC1, COX17, LIMS1, AAK1, SPCS1, TNFAIP8, LMNA, NDUFA3, USP15, PSMA5, PRRC2C, TRAPPC1, XRCC5, SEC11A, RHOG, LTAP1, PSMD4, PNN, TUBA4A, CFL1, WIPF1, MRPL57, SYF2, DAZAP2, RPS28, H2AZ1, SAMSN1, UBC, ATP5F1E, ARPC1B, EIF5, LAT, ANXA2, XBP1, TUBA1B, VAPA, EPC1, ATP5MC2, XRN2, GSTK1, GPBP1, CCDC12, ETHE1, TAF1D, NUCLEOLIN, CHURC1, RNF19A, AKNA, BST2, RORA, RPL37A, FMNL1, HCLS1, TSPO, MTCH1, RBM25, SH3BGRL, SUMO1, PSMA4, ALDOA, NDUFA12, EVI2A, CSNK2B, CYCS, DYNLT1, EIF4A3, MCL1, IDS, RTN4, CYRIB, EMC3, ARL6IP1, TRAM1, CCT6A, TNFRSF25, PDIA6, UQCRQ, C1QBP, SELENOH, RGS10, UBXN4, VPS28, CRIP1, TOMM20, NDUFB9, TSC22D3, RPS4X, MBP, EWSR1, STK17A, SLTM, PKM, KDELR2, PSMD7, HIF1A, RAB7A, SMDT1, TMED9, TNFRSF18, FAAP20, TRADD, BAX, MAF1, EIF3K, PSMA3, DNAJC1, BTG2, CHMP4A, ZNF207, UBE2I, RABAC1, ODC1, NEDD8, EDF1, PSMG2, ZCRB1, SH3GLB1, NDUFB5, PPP1R2, GYPC, VDAC1, SPCS2, SNRPG, RPL36A, CCNDBP1, S1PR4, BCAP31, UBE2A, KMT2E, RPN2, RPS8, PSMB7, NOP53, DEK, DDT, ADI1, VIM, ATP5F1C, SMAP2, TXNL4A, SYTL3, PPP1R7, EIF5B, XRCC6, TNIP2, CDV3
Column: jciinsight-10-177373-s096.xlsx-bladder_total_TcellOnly_cell_ca-EA_names

Genes (974): SP100, HIPK1, SELENOK, CD74, GPBP1, PCNA, GMFG, TINF2, ARID5B, ASH2L, RIGI, HTT, CNP, TNFAIP3, MRPL27, CASP4, CFLAR, TRANK1, SLFN13, FBXW11, NARF, NUB1, NFKB1, TFG, LIMS1, PPIA, PSMA3, RAB18, RASA2, HNRNPLL, PTTG1, EVL, STX17, SHOC2, TUT7, N4BP1, TRIM21, DCAF5, CAMTA1, UCKL1, UQCRH, PSME1, OAS1, TAGAP, PALM2AKAP2, DMTF1, PUS7L, PTPN2, CRTC3, BLMH, USP15, AZI2, MX1, APOBEC3H, COG2, CACYBP, SH3KBP1, RTF1, HSPA1A, AIDA, TMEM258, GIMAP1, ID2, EXOC2, RPS19BP1, THOC2, NOL7, SUCLG1, PARP12, PLSCR1, GSTK1, CD53, NAA15, ACTB, POLA1, HSPH1, TMSB10, CMPK2, SNAP47, SH3GLB1, ETV7, ZNF106, CD84, PTPRC, GBP4, IFIT2, ZFAND6, LY6E, RNF10, PSMC3, JMJD6, LAS1L, GPATCH4, COX7A2, PIM3, R3HDM1, CPNE1, SEC22C, ADAR, DDX10, NUP153, DNAJB9, LNPEP, PTGER4, B2M, BDP1, GIPC1, MOGS, EEF2, DENND11, SSR1, GPR155, CCDC167, MRPL47, IFIT5, AKAP8L, APOL6, CPSF6, ATP6V1F, GLIPR2, ATP5MK, NAA50, DDX21, ZC3HAV1, SFPQ, YTHDF2, C4orf33, HSPA6, CTBS, CYCS, GBP5, COX6A1, CHURC1, MORF4L2, PEX2, CHMP6, CKS2, HLA-DRB1, BTLA, CTDSPL2, ARPP19, COTL1, TMSB4X, NPDC1, CCDC59, UBE2J1, BLTP2, GPATCH2L, TNIP3, C1GALT1, MCM3AP, MCL1, PSMB7, PRR4, USP16, VDAC1, PPHLN1, MAN2A1, SURF2, JUN, IFIH1, DHX38, SRRM1, PPP2R2A, KGD4, KANSL2, H4C3, OLA1, GLG1, FAAP20, TYMP, SESTD1, OCIAD2, OXLD1, CD48, NDEL1, PSMA4, SET, NABP2, IFITM3, SLC10A3, MRPS18B, MRPL41, CLIP1, UQCRB, GNG5, TMEM170A, CSTB, SKP1, PHF11, IGF2R, EPSTI1, HTATIP2, EZH1, HDIP1, ERG28, CHERP, XRN1, MBD1, TESPA1, HSD17B12, DYNLT1, NDUFA9, HNRNPUL1, U2AF1, CEP350, DUSP22, GTF2E2, DDX6, TMX1, TMEM140, CREBL2, EIF2AK2, TIFA, C1orf122, CTSS, SLC39A1, DNAJC30, AKIRIN2, CCDC50, NME6, SQOR, PNISR, TAB3, RGCC, GIMAP7, TSHZ2, TRIM22, ZNF267, RESF1, SPTY2D1, DDX27, DDX60, OGFR, VPS13C, KRT10, ACAT1, TGIF1, RHOH, OPTN, ARPC3, KIF20B, BCL2L12, CFL1, KPNB1, TMEM141, SH3BGRL, PSMB9, TXNL1, PSMD14, IFI16, DBF4, SNF8, NT5C3A, RGS2, DENND1C, HSPB1, CCT2, PIN1, BST2, TRMT112, ARL6IP5, SAMD9L, WDR74, MMADHC, MRPS25, SLA2, PPIG, PPP1R18, TMBIM1, SH2D1A, PIP4K2A, DENR, TPD52, NSUN6, ECSIT, ZCCHC2, GART, LPGAT1, CALCOCO2, GABARAP, DNAJA1, MRPL54, IL10RB, C1GALT1C1, RBBP6, PPDPF, WDFY1, CDK5RAP3, BRCA2, TCF25, TNFAIP8, PDE6D, ZBED11, ANXA5, CCDC66, IFT25, USP14, DUSP4, PEBP1, CYLD, PSMD9, UPF2, TSC22D3, CLTA, LAG3, IFI35, SLCO3A1, WASHC5, USP48, NDUFS5, COX17, RHEBL1, ITFG1, BCL2L14, DNAJC21, FYB1, RABEP1, SUMO2, BTG3, PRKX, SUSD3, MX2, UBE2J2, TAGLN2, DAXX, ATP5ME, IFI44, HIVEP1, CNDP2, NXT1, LAPTM4A, ALOX5AP, RAB10, TREX1, TMEM50A, PCGF5, RAB1A, TAF1, HLA-B, SMAP1, ARLN, ISG20, CHMP2A, COX5A, CTSH, MRPL50, IFI6, SHFL, UBL7, KRTCAP2, ANKRD36, SNRPE, ETFA, RPS29, VPS28, CXXC1, NAPA, LDHA, HM13, HIGD1A, OASL, TENT5C, NOL8, TCEANC2, DDX18, PSMC1, VAMP8, IRAK1, LRRFIP1, TNFRSF25, HNRNPF, PNPLA8, SIN3B, BAZ1A, LYRM1, LRP10, PPP1CC, HINT1, TSSC4, SLFN5, ANKRD17, CHN2, PRR5, FOXO3, UBE2B, SIRT7, GSTP1, RRAGA, SMAD3, TMX3, USP25, STX4, APOL1, SARNP, ODF2L, RAC1, KLF6, BABAM2, DUSP1, ATAD5, ARHGAP30, MT-ND3, CD37, CORO1B, TIPARP, LYPLA1, YWHAG, CD2, FAM107B, SYNRG, GYPC, PHPT1, SVIP, HSPE1, HSH2D, PPM1K, PSMA5, CHST12, DNAJC15, UBC, RGS1, SRSF7, NUP210, DYNLL1, S1PR4, ANKRD12, RNF13, RABGAP1L, PLAAT2, XCL1, UBE2Q2, ORC2, MAF, TCERG1, SOCS3, CYTIP, ABCF3, APIP, PPIE, TBK1, CD59, EIF1, IL12RB2, COP1, JPT1, CDKN1B, PLAAT4, ZFAND5, MGAT4A, RANBP3, COX7B, ZNF593, NDUFA1, PARP9, TRAF1, GRAMD1A, SAMSN1, TRADD, DDX3Y, RSRP1, CD2AP, NEDD8, HERC5, GPBP1L1, EID3, UCP2, ATP2B4, TASOR, CAPZB, IFT20, ME2, ING5, CSGALNACT1, PSMB3, TRIM38, CNOT4, CCNL1, RBM17, PRDX4, ADK, C19orf25, MPRIP, WASF2, CHD3, EIF3G, FBXL5, PTPMT1, GRPEL2, MLKL, CCNQ, HSPA9, LTB, EVI2B, RPL39, GSDMD, NDRG3, RAB11A, SYNGR2, CD164, PPP2R5E, GPRIN3, GBP2, AAMP, SNX6, PCBD1, PYHIN1, CXCL13, SERINC1, SPRY1, VPS29, PRDX2, SNX2, ARID5A, YEATS2, PGK1, ATIC, RBCK1, WDR1, LYSMD2, RUSF1, SP140L, HNRNPAB, GPATCH8, LAMTOR2, NIBAN1, URM1, RC3H1, IFITM2, EEF1AKMT2, PNPT1, FXR1, TMEM165, SETX, SERBP1, TTC19, SUB1, WDR7, HERPUD1, ATOX1, PHF1, GMPR2, PSMD11, IFIT1, DDX5, YWHAB, S100A10, PEX1, IRF7, GAMT, PTPN1, PIK3CD, PML, SLC18B1, H2AZ2, ARF4, HSP90AA1, ATP13A2, CCNL2, TNFRSF4, RNF213, DYNC1LI1, ATP5MC3, ISOC1, ANXA2R, ATP5MF, PHYKPL, NOP10, P2RY10, TANK, STT3B, CAPG, POLH, APOLD1, MRPS2, HCFC1, SELL, LRRC41, CEP15, ZNG1A, GTF2B, STAT1, ARHGEF3, LDLRAP1, G3BP1, ARHGAP25, BRAF, DNPEP, MYCBP2, TTN, DRAP1, CCSER2, HSPA1B, N4BP2L2, OAS3, IER2, ACADVL, NLRC5, ABITRAM, SAFB, PAFAH1B1, TIGIT, CCZ1, NRDE2, SRGN, DOK2, C1D, PPP1R15A, MSL3, PLAAT3, MYD88, HERC2, UBE2L6, NOA1, GCH1, SNRK, PYURF, SCAMP2, EMC10, ESD, PELI1, TAF1B, PBDC1, UBB, EEF1E1, EIF4A3, ZBP1, PLIN2, ACP5, THEMIS, MTLN, RSU1, CASP1, MICOS13, LMF2, CD69, EPM2AIP1, PSME2, RBPJ, SLC25A3, SAT1, PARL, USP10, NMI, PLGRKT, RTN4, RSAD2, HERC6, PTPN4, TNFSF10, SP140, TRIR, RALB, CHD2, BIRC3, MT2A, RANGAP1, MED21, LINS1, TASL, PRELID3B, COX6C, CMC2, HLA-DQA1, HMOX2, SYMPK, IKBKE, TRIM56, SNX3, STAT2, SESN3, RDX, PPIL4, EWSR1, FNBP1, CERS2, GIMAP5, ATP5PO, TMEM156, NUP50, RWDD1, RAF1, LAP3, CALM2, IRF1, KLRB1, EIF3I, GIMAP2, PRDX1, PTPN6, AIM2, IFRD1, NFE2L2, RCBTB2, CAPN2, CHORDC1, NDUFB10, EIF5, NUCB1, ARFIP1, PAPSS1, RCSD1, TNIK, AHR, S100A11, SARAF, PRP4K, GATA3, PARP10, TIA1, SMCHD1, TRAT1, RMP64, HPRT1, MGAT2, MPZL1, CISD1, HELZ2, ZNF706, SEC61G, POLR2H, DHX29, SERP1, SAMD9, SQSTM1, DBI, CHMP5, HLA-C, TM9SF4, MTCH1, MESD, SOCS1, PTGES2, MTHFD1, PSMB10, EZH2, SLC37A3, STX12, ING4, TAP1, SMC4, FBXW4, RIOK1, MTRR, CIAO2B, TMEM126B, MKNK1, ZBTB25, RALGAPA1, CCDC174, WBP4, JUND, RNF44, SAP30BP, GBP7, PSMD12, EIF5B, SNW1, IQGAP2, TAF9, SNRPD1, ATRAID, FNBP4, DDOST, MRPL37, POLE4, SMAP2, PPP2R5C, AKIRIN1, ICAM3, CEP57, SNX1, LZIC, ATF3, CREM, H3-3B, PSMB8, PSMD8, NDUFAF3, COX10, MYL12A, CDK11B, ARID4B, PFDN4, CLDND1, ATG3, H2BC12, ATP5PB, CDK11A, MPLKIP, NDUFB1, TRAK2, WIPF1, RPL41, CLEC2D, CRNKL1, NBN, YWHAZ, CHM, TIMM8B, DDX60L, FANCA, PSMB6, IMP4, NDUFB2, CCND3, NICOL1, TAPBP, TRNT1, LGALS8, MED28, GIMAP4, PRR14L, FBXW2, SCML4, TM9SF3, CMC1, SAP18, NUDC, DECR1, CITED2, TMEM123, LSM2, NIT2, UBE2D1, CRADD, RPRD1A, IFIT3, BRD2, VAV1, DNAJB1, XAF1, GLRX, PMPCB, MIIP, NIFK, SFXN1, ATP2B1, NUDCD1, RAB27A, LAMP1, IRF9, GBP1, CLEC2B, HAPLN3, NR3C1, XPO6, ELF1, FGL2, CARD16, IDI1, ARL6IP1, ZZEF1, GPR183, EIF1AY, HK1, SP110, VPS37B, ERP44, PMAIP1, MTRFR, AKIP1, RBM7, SAMHD1, BLVRA, ORC4, COMMD4, CD3D, ZC2HC1A, SPCS3, GALNT11, COX14, LMF1, MRPL18, EMC3, SINHCAF, POMP, EIF4E, EIF3L, ISG15, SPCS1, PPM1M, ZNHIT3, ATP5MC1, DIMT1, SLC2A3, PLEKHF2, CXCR4, LGALS9, ABCE1, OST4, TMEM115, ZBTB38, EXOSC10, KIN, ITM2A, PARP14, DEGS1, GTF3C3, VPS4A, HLA-E, SUPT3H, SLC6A6, ASCC2, PAICS, SSR2, OAZ1, TMEM70, PLK3, MAP1LC3B, CDK10, UBXN2A, IRF2, JUNB, XTBD1, NRDC, PFDN1, SEC24D, SIKE1, PLEKHB1, ANXA2, DDX39A, USP18, INIP, FAM177A1, ZNHIT6, PGGT1B, SKAP1, EHMT1, GOLT1B, DOCK10, H2AJ, CD247, MCRIP2, SH3BP1, TMEM242, CCR7, RDH14, RTKN2, SPATS2L, BAZ2A, EZR, C12orf43, IFITM1, NEU1, FTH1, EIF3D, VAMP5, TRAPPC4, TOR1AIP2, PARP8, ARB2A, EIF3A, ERAP1, CD47, ITGA4, STX11, HSPA8, IDH3G, PRPS1, IFI44L, EIF4G2, MRPL57, PIGU, DERL1, H2AZ1, PLEKHO1, MOB1A, POLR1D, N4BP2L1, HLA-A, MCPH1, RNF19A, RAC2
Column: jciinsight-10-177373-s096.xlsx-bladder_total_TcellOnly_cell_ca-IFN_names

Genes (165): SNTB1, RASGRF2, AKNA, CDCA7L, ABHD17A, BACH2, HIC1, PRF1, SLC4A4, GSE1, ASAH2B, E2F3, ZNF629, ZIK1, IFNG, TBX21, LITAF, MCTP2, SMAD7, TULP4, UPP1, SH2B3, SH3RF3, RHBDF2, ABI3, ENTPD6, PACSIN1, GGT7, ARPC5L, CMPK2, PSME4, CLIC6, MAPRE3, SPATA20, GFOD1, BCR, ARAP2, SCD, RSAD2, APPBP2, COL6A2, PTPRJ, ROBO3, CCNDBP1, EXPH5, LYAR, CNN3, GZMK, XCL1, PDZD8, ZNF135, YES1, LDLRAP1, ACSL3, WHRN, DOCK3, FLT4, PWP2, DTHD1, RUFY4, MZB1, CDK5R1, GBP5, FYN, ABTB3, FCRL6, IGFBP3, SAMD3, ENG, TMEM268, SOS2, CLHC1, DKK3, TSPAN33, CXCR3, BTN3A1, ROR2, GZMM, PTK2B, DIP2A, CMC1, SIPA1, PMAIP1, TMEM62, ZNF618, TRPS1, INPP5A, IGF1R, ATP10A, ZNF711, CBLB, GNB3, SRPK3, GBP4, RAB24, JAK2, FOXJ1, TNS4, RASGEF1B, BICDL1, CCDC78, PRMT2, CLN8, EPB41L5, SMAD3, S100PBP, RRAGD, GCNA, TMEM109, DRAM1, RTP5, YARS1, SAV1, LGR6, AGPAT5, F2R, SIRT3, HAVCR1, MPP1, PMEPA1, ENC1, FGFBP2, ARHGAP26, L3MBTL4, P3H3, NCALD, LPCAT1, MANBA, KIAA1671, CARHSP1, CRTAM, TTC23, IRF8, PTPRE, SYNM, SLAMF7, PDE9A, TBKBP1, EOMES, HBEGF, PDSS1, APMAP, QSOX2, SLA2, BBC3, PHLPP1, IL12RB2, S1PR5, LMO7, NHSL3, IVD, CTSW, IFI27, TRAPPC10, ME3, ADAMTS10, IGFBP4, ZC4H2, LUZP1, MATK, MAN2A1, ZNF541, ZCCHC18, RUSC2, ZBTB49
Column: jciinsight-10-177373-s098.xlsx-Th1-Th1_up

Paper: PMC12220972 (part 3 of 4)
